Paper: PMC13601908
Source: Rummagene, which extracts columns of genes from supplementary tables. Genes are given as human symbols even where the study used another organism, and not in the table's order.

Column: v1.xml-Table_1-IC_IR
Genes (7): BTLA, VSIR, CTLA4, ICOS, TIGIT, CD40, TNFRSF4
